Paper: PMC6624265
Gene lists read by software from the paper's tables and supplementary files (Rummagene). Names were converted to human gene symbols, whatever the organism studied; row order is not kept.

Column: 41467_2019_10895_MOESM14_ESM.xlsx-Supplementary_Table_11-Unnamed_3
Caption: these genes were strongly associated with ontologies related to PIWI-interacting RNA function (Supplementary Dataset **11**)  Supplementary Dataset 11
Genes (18): ADAD1, DAZL, DDX4, DND1, ELAVL2, GOLGA3, GPAT2, KPNA6, NANOS3, PIWIL1, PIWIL2, RBM46, RNF17, SMC1B, SYCP1, TBXT, TDRD6, TDRD9
